Source: Rummagene, which extracts columns of genes from supplementary tables. Genes are given as human symbols even where the study used another organism, and not in the table's order.

Genes (124): SERPINB4, PGF, IL10, EGFR, CXCL3, VEGFA, RPS6KA5, TNFRSF1A, IGFBP5, SERPINE1, BMP6, TNFRSF1B, MMP1, SPX, CSF2RB, INHA, PLAUR, SERPINE2, ESM1, MMP9, SELPLG, IGF1, IQGAP2, VGF, MMP14, CCL16, PTGER2, MMP3, FGF7, IGFBP2, IL1B, CCL3, ICAM1, TUBGCP2, AREG, ANGPTL4, CXCL12, SPP1, WNT2, MMP12, IL2, FGF2, CCL1, CXCL16, WNT16, CCL7, CD55, CXCL10, GEM, ITGA2, MIF, KITLG, CSF2, CTSB, PAPPA, PTGES, CXCL1, IL1A, CCL24, MMP13, CCL5, CCL8, EREG, DKK1, CTNNB1, CCL2, TIMP2, EGF, TNF, IL13, IL18, VEGFC, CXCL8, IGFBP6, LCP1, FAS, ANGPT1, PIGF, PTBP1, ICAM3, IGFBP1, ETS2, IL15, IGFBP4, C3, JUN, CCL13, ITPKA, CCL20, HGF, EDN1, NRG1, IL6ST, BMP2, PECAM1, IL32, MMP10, MMP2, CD9, GMFG, IGFBP7, IL6, PLAU, FGF1, CST4, NAP1L4, CCL26, BEX3, SCAMP4, TNFRSF10C, ANG, CXCR2, CSF1, CCL4, PLAT, AXL, GDF15, CXCL2, SEMA3F, ACVR1B, IL7, TNFRSF11B, HMGB1, IGFBP3
Column: medi-102-e35222-s001.docx-0-Gene_human

Paper: PMC10553166
